Source: Rummagene, which extracts columns of genes from supplementary tables. Genes are given as human symbols even where the study used another organism, and not in the table's order.

Genes (14): ABI1, PHB1, PCED1A, RPGRIP1L, HOOK2, FUZ, ANP32D, ORC4, TTC9C, LGR6, ASPH, NEURL2, CYP4V2, STOML2
Column: 13048_2025_Article_1644.nxml-Table_2-Gene_Name

Paper: PMC11963443
